Gene lists read by software from the paper's tables and supplementary files (Rummagene). Names were converted to human gene symbols, whatever the organism studied; row order is not kept.

Genes (18): ACSL4 AIFM2 ALOX15 ALOXE3 ATF4 BGN FTH1 GPX4 HIF1A IREB2 NFE2L2 PROM2 SLC11A2 SLC3A2 SLC40A1 SLC7A11 TBL1XR1 TXNRD1
Column: ijms-25-06083.nxml-Table_2-Cancer_Cells

Paper: PMC11173094
